Paper: PMC11327105
Gene lists read by software from the paper's tables and supplementary files (Rummagene). Names were converted to human gene symbols, whatever the organism studied; row order is not kept.

Column: 41417_2024_802_MOESM1_ESM.pdf-1-Target
Genes (6): CD68, CD9, CD40, CD81, IGFBP2, CD63

Column: 41417_2024_802_MOESM2_ESM.docx-0-Ensembl_ID; 41417_2024_802_MOESM2_ESM.docx-0-Gene_Symbol
Genes (30): PITPNM2, SNX4, TRMT10C, SPEN, ZBTB40, NDUFA6, AGRN, TMEM63A, BRPF3, TRIO, NDUFA1, AHNAK, SRRM2, POLE4, SF3B6, MMADHC, GABBR1, RGS1, UBR4, DAD1, CCDC85B, LRRC75A, AMER1, RNF213, LENG8, SSH1, HIGD1A, C12orf57, EVI2A, COX7A2

Column: 41417_2024_802_MOESM3_ESM.xlsx-Proteins_common_to_replicate-Unnamed_1
Genes (625): CTSB, MPST, HLA-C, TKT, CAMK1, CAPZB, PCYOX1, EPRS1, F13B, UBC, RPS8, PSMA3, C1QTNF3, IDH1, MAT1A, CPB1, HBA2, RUNDC3A, PPP1R7, ATP5F1B, EEF1D, SRP72, RPSA, PSMC3, MMP7, ALDOB, MDH2, GFPT1, ATP6V1H, CDH5, TUBB4A, SMPD1, ARHGDIB, APOH, CALM1, PTPRS, WDR1, PDXK, HSPD1, APOA1, PSMC5, HSPA8, COPA, CLU, PSMA5, EEF1G, CD63, CCT5, H4C12, ANXA4, EIF4A1, SNX6, PPIC, THBS1, RAP1B, TUBB1, CHIT1, DHX15, OLFML3, EIF3A, NRBP1, AMPD3, GSTA3, CORO1C, ANXA11, PCOLCE, PSAT1, EHD1, WDR82, AKR7A2, SPON2, SEPTIN7, PSMC4, ARPC2, ANXA1, DDX5, EIF2S3, EHD4, EIF3B, MSRA, AP1M1, GPNMB, TXNL1, PDLIM1, XPNPEP1, CHI3L1, NRP2, EIF3M, H4C2, HSPA4, SCARB2, TXNRD1, AOC1, TUBB6, LTF, AP1B1, NAMPT, SERPINH1, ESYT1, ACTN1, SARS1, ACAP2, ACO2, AMY1C, PPA1, CAP1, VASP, RPS4X, CALM2, CMBL, EIF3F, COL6A3, AMY1A, PSMD13, EML2, STAT3, RPS3, A2M, ACTR2, GNAI2, P4HA1, KIF5B, PSMA1, COPS6, GPX1, ATIC, PZP, H4C11, PPP2R1A, KCTD12, ITGAM, OLA1, HSP90AB1, SF3A3, FLNA, PFKL, IGFALS, HSP90AA1, PLG, GSTO1, STAT5B, DYNC1LI1, G6PD, CORO1B, RSU1, PLXDC2, MSN, COL6A2, PGK1, TUBA4A, TARS1, THBS4, MTHFD1, COPB1, OGN, PRKACA, PPP2R2B, SERPINC1, CPT2, PSMC2, RAB5B, LDHA, S100A11, LYPLA2, U2AF1, CTPS1, CTSC, PPP1CA, TUBB2A, ENO1, CSTF3, VTN, GAPDH, H4C15, TPM4, COL6A1, VCP, PTK7, CUL2, PSMD7, GSTA5, H4C16, PSMD6, NAGK, PA2G4, ITIH3, MAPK1, ARF4, DPP3, GALK1, PSMD11, LCAT, STIP1, F10, YWHAB, PAFAH1B1, RACK1, AKR1A1, CCT6A, AMPD2, CALM3, PSMD8, PSMB7, MMP9, CLEC11A, PCYT1A, RCN3, H4C4, NAP1L4, PLAUR, HGD, GPC4, DECR1, GMPPB, BHMT, GARS1, LGALS3, FSCN1, ESD, RAB1B, NQO1, DNM1L, RCC1, ANXA5, SERPINF1, TUFM, ILF2, PLA2G7, DDX17, IDH2, FARSB, H4C3, MCM7, S100A8, ADAMDEC1, FTH1, ITIH2, ASS1, LAMA2, LPL, ADK, MICAL1, SEPTIN9, MAN1A1, ARPC4, EEF1A1, HNRNPD, MCM2, EIF3E, SERPINA10, PSMC1, ADGRE5, RUVBL1, ARPC1B, AHSG, HRNR, FKBP4, ANGPTL3, COPS2, HSPA9, EFEMP1, KARS1, ALB, SFPQ, RPL18, CCT4, EMILIN2, IMPDH2, LMNA, PFN1, TUBA1A, PTPN1, SCFD1, PTPN6, LCP1, RAN, NPM1, PIP4K2A, WARS1, PLEK, HSPA5, APOC3, GSTM2, SLC1A5, EIF4A3, BLVRB, YWHAE, PLOD1, NARS1, SND1, H2BC12, ADH5, VPS29, ACTN4, UBA2, PTGR1, ITGAX, FMOD, ACO1, GSN, H4C9, TGFBR3, RAC2, ERP44, H4C1, CAPG, ITGB2, LGALSL, TPT1, DNAJA1, MYL6, H4C13, HSPA13, TAGLN2, PPIE, EFEMP2, CNDP2, PDIA6, PSMD2, MAPK14, IQGAP1, CCT3, YWHAQ, CCT8, PSMD5, COL1A1, DHFR, GPI, EIF6, CALR, FHL1, CAPZA2, USP5, PSMB2, PAICS, HNRNPH1, APOE, FGG, ADSL, TUBB, TGM3, PRKAR2A, APLP2, LUM, SHMT1, EZR, PHGDH, RRM1, HNRNPU, H4C14, ALDH16A1, DCXR, RPLP0, FARSA, ACADVL, SULT1C2, PRKAR1A, AMY1B, ITGB3, VPS35, RTCB, GDI1, AHCY, PKM, RHOA, HNRNPA3, PRDX6, SHMT2, DNM2, RGN, PSMD12, COL9A1, RAB14, PDIA3, EEF2, PYGB, B4GAT1, TLN1, MYLK, IDI1, FBLN1, THOP1, PPP2CB, ARPC3, BCAT1, TNXB, RPS16, PSMB8, DDX39A, MMP2, MASP1, HMGCS1, HPD, PSMA7, MAT2A, XRCC6, APOA4, TUBB4B, NSF, IL4I1, NAT1, ARCN1, FGA, ACLY, LASP1, VIM, S100A4, ASPN, LDHB, TALDO1, ALDH1L1, CBR1, FN1, APOB, OXSR1, MYG1, GC, PAH, HNRNPA2B1, VAT1, PSAP, PYGL, HLA-A, CLIC1, ITIH1, CDC42, TUBB3, QSOX1, FGB, NANS, H4C5, LAP3, SNX2, UBA1, PCNA, ILK, ETFA, HSP90B1, ALDOA, RAB11B, GCLC, CTSD, C3, MAPRE2, SDCBP, F2, COPS4, NRP1, LYN, BUB3, PCBP1, ACTB, KPNB1, RAB5C, ANXA2, VCL, LIPA, DARS1, ARF3, DPYSL2, PSMB6, PRDX1, H4C6, ATP6V1A, ATP1B3, CSE1L, PSMB5, RPS3A, HNRNPA1, BSG, GPX3, ABRAXAS2, CAPZA1, YWHAZ, PBLD, AKR1B1, ACTC1, PRDX3, NUCB1, PGM3, MYO1F, SERPINA7, PGM1, PABPC1, CLIC4, NMT1, GLOD4, STAT1, DDX3Y, GET3, PROS1, SEPTIN8, KHDRBS1, EIF4E, EEF1B2, CS, HNRNPUL1, FBP1, STRAP, AIMP2, ACTR3, RPS2, UROD, C4A, RPL3, MYH9, CCT2, OMD, PAPSS1, H2AC12, YWHAG, MEMO1, PSMA2, SAR1A, FERMT3, UGDH, MMP19, TIE1, RAC1, RPL6, APOM, LGALS3BP, TGM2, SEPTIN11, GDI2, KLC1, UROC1, VCAM1, RPL7, SEPTIN2, BHMT2, OTUB1, ACTR1A, RAB21, CFL1, FH, CORO1A, RAB18, MAP2K1, COMP, RAB7A, AP2A2, HPCAL1, PSMD14, DNAJB11, GMPS, POSTN, RARS1, G3BP2, CTNNBL1, H4C8, PGD, SERBP1, F13A1, RPL5, TGFBI, YWHAH, VNN1, EIF2S1, AP2M1, DAPK2, P4HB, CPN1, HBD, XRCC5, PRPS1, EHD3, CCT7, PTPN12, ALDH9A1, TFRC, USP14, PPIA, PFKP, PRPF19, XYLB, C9, HSPA1A, APRT, HBA1, RAB8A, EXT1, FGL2, ZYX, TCP1, PSMC6, PARVB, AKR1D1, SEC23A, GSTP1, PSMB3, PSMD3, NIBAN2, QDPR, PDCD6IP, PLOD3, GSTA1, HSPB1, ARHGAP45, SAMHD1, RAB10, SEC31A, TPI1, C5, ABCE1, PGAM1, NAP1L1, CDH11, ITIH4, SERPINF2, PLD3, C7, CAT, HNRNPK, RTN4, GSTZ1, JCHAIN, APLP1, F5, MTAP, UGP2, ATP6V1B2, BZW1, PSMA6, EIF3I
